Paper: PMC9890773
Gene lists read by software from the paper's tables and supplementary files (Rummagene). Names were converted to human gene symbols, whatever the organism studied; row order is not kept.

Column: 40104_2022_Article_817.nxml--Target_gene
Caption: was carried out using the HiFiScript cDNA synthesis kit (CWBIO, Beijing, China) in a **2**  List of primers used for real-time PCR analysisβ-ActinReverseb0,+ATEAAT3PepT1Claudin1OccludinZO-1pIgRMUC2nNOSiNOSeNOSASSARG2CPS1OTC
Genes (9): ARG2, MUC2, CPS1, OTC, ASS1, TJP1, SLC1A1, NOS1, NOS3
